Paper: PMC5897500
Source: Rummagene, which extracts columns of genes from supplementary tables. Genes are given as human symbols even where the study used another organism, and not in the table's order.

Column: fphar-09-00284.nxml--No
Caption: Table **3**  Occurrence and contents of four AFs in different H. sabdariffa samples from different originsS1S2S3S4S5S6S7S8S9S10S11S12S13S14S15S16S17S18S19S20S21S22S23S24S25S26S27S28
Genes (16): PSMD1 RPS13 RPS15 RPS16 RPS17 RPS18 RPS19 RPS20 RPS21 RPS23 RPS24 RPS25 RPS26 RPS27 RPS28 RPS5
